Paper: PMC4512639
Gene lists read by software from the paper's tables and supplementary files (Rummagene). Names were converted to human gene symbols, whatever the organism studied; row order is not kept.

Column: v1.xml-Table_3-Gene
Genes (10): DYRK1A, KMT2A, ALPL, NHS, SLC6A3, SYNGAP1, MCOLN1, FGFR2, RBM10, SH3PXD2B
